Source: Rummagene, which extracts columns of genes from supplementary tables. Genes are given as human symbols even where the study used another organism, and not in the table's order.

Genes (71): ACTA2, APBA2, APLP1, ARL4A, ATF3, BAK1, BBC3, BCL6, BIRC3, BRCA1, BTG2, CCNE1, CDC6, CDKN1A, CES2, COL18A1, CPM, CXADR, DDB2, DGKA, ENG, FAS, FEZ1, FOSL2, G0S2, GALE, GDF15, GTF2H2, GTF2H2C, GTF2H2C_2, H2AC6, HAMP, HRAS, IFI35, IGFBP6, INA, LAMC2, LOXL1, LSR, MAG, MAN2B1, NAIP, NDN, NEFL, NHLH2, NINJ1, NOP14, PDLIM4, PLK3, PMAIP1, PMP22, POMZP3, PPAT, PRKAB1, PURA, RND2, SCGB2A2, SLC19A1, SMN1, SMN2, SMTN, SORL1, SUSD6, TDO2, TMEM97, TMSB15A, TMSB15B, USF2, VAT1, VCAN, VIPR1
Column: pcbi.1004571.s015.xls-Signatures-p53
Caption: by us from external sources. The gene lists for each module is provided in **S5 Table**  Signatures of module activity.(XLS)  Click here for additional data file

Genes (50): ANAPC4, ANAPC7, ATP5F1E, ATP5PF, ATRX, B4GALT1, BIRC3, BRCA2, CCNH, CDC27, CHEK2, CSRNP1, CYCS, DBF4, DUSP9, FOXO3, GRB2, GTSE1, HDAC1, HTRA2, IGF1, ITM2B, LGALS7, MAP2K6, MAP3K14, MAPK8, MCM6, MDM2, MRE11, MT-ATP6, NDUFA13, NDUFA7, NDUFB9, NDUFS8, PDCD6, PDGFA, PERP, PIDD1, PPP3CA, RAD50, RAD51, RASSF5, RPS6KA5, RRM2, SAP30BP, SFPQ, SGMS1, SHISA5, SMC1A, SOS1
Column: pcbi.1004571.s015.xls-Signatures-p63_p73
Caption: by us from external sources. The gene lists for each module is provided in **S5 Table**  Signatures of module activity.(XLS)  Click here for additional data file

Genes (355): ABCA1, ABCB9, ABTB2, ACADL, ACKR3, ADAMTS1, ADAP1, ADGRG1, ADTRP, AIPL1, ALLC, AMOTL2, AMPH, ANGPT4, ANGPTL7, ANKH, AOPEP, ARHGAP6, ARSD, ASB9, ATP1B2, ATP8A1, ATP8B3, BAIAP2, BARX2, BBOX1, BBS10, BCAS1, BTG2, C3AR1, C3orf18, C6orf15, C8B, CA2, CA4, CA5B, CA8, CALB1, CAPN10, CASKIN2, CAVIN2, CCDC70, CCDC81, CCNA1, CCNK, CCNP, CD209, CD27, CD82, CDC37L1, CDHR1, CDHR2, CDKAL1, CDKL1, CDKN1A, CEL, CHIA, CHRNA4, CHRND, CHST1, CHST8, CIB2, CIDEB, CLDN16, CLIC2, CLMN, CLSTN3, CNGB3, COL4A1, COQ8B, CPA2, CPB1, CPEB3, CPNE6, CR2, CRH, CRHR2, CRIP1, CRMP1, CRYBG2, CRYGC, CRYM, CST1, CTDP1, CTF1, CXCR3, CYP4F2, CYP7B1, DAAM2, DCLK2, DCLRE1A, DDX4, DGKE, DGKI, DHX32, DIO2, DLGAP1, DLK1, DNAJC3, DOC2A, DPT, DRAM1, E2F2, EFNA3, EPB41L4A, EPN3, ESM1, ETNPPL, FAIM, FARP2, FAT2, FCGRT, FCN1, FGF13, FGF16, FKBP9, FLT3, FMNL2, FOXP3, FSTL3, FUT3, FYB1, GABRG3, GABRR1, GDNF, GGTLC1, GNAT3, GNG11, GPR15, GPR32, GPR65, GPR68, GPRASP3, GRIN1, GSTA3, GTF3C5, GUCA1B, GUCA2A, GUCY1A1, GZMB, HABP4, HCRT, HES1, HHLA2, HLA-DRA, HMOX1, HOXA3, HPCAL4, HS1BP3, HSPA1A, HTN1, ICOS, ID1, ID4, IFI30, IFIT1, IL11, IL26, IL7R, INAVA, INPP1, INSM1, IPO8, IQCC, ITGA7, ITGA9, ITPKC, KCNA1, KCNA5, KCND1, KCNE1, KCNH2, KCNK12, KCNN1, KCNN4, KIF13B, KLF15, KLF2, KLHL12, KLHL21, KLHL26, KLRD1, KRT18, KRT9, KSR1, LCE2B, LDOC1, LGALS4, LHCGR, LHX6, LMAN1, LMO3, LMTK2, LPAR6, LRP4, LY6G6C, LZTFL1, MAGEC3, MAN1A1, MAP3K1, MAP3K2, MAPK13, MEFV, MFSD6, MMP25, MN1, MRM1, MTG1, MYCN, MYF5, MYO1A, MYO1D, MYO1E, MYO7B, NEU2, NEUROG3, NID1, NME5, NOTCH3, NPTX1, NPTXR, NR6A1, NSUN6, NYNRIN, OGDH, OPRPN, OR10H3, OR2H1, ORAI2, ORM1, P2RX3, P2RY1, P3H3, PAIP2B, PBOV1, PF4V1, PGLYRP1, PGP, PHKG1, PIAS3, PIM2, PKD2L1, PKDREJ, PLA2G7, PLAT, PNPLA3, POF1B, PPARGC1A, PPEF2, PPFIA4, PPP1R13L, PRKACA, PRKG1, PROC, PRSS50, PSPN, PTCRA, RAB23, RAB3IL1, RAG1, RAG2, RAMP2, RANBP17, RASGRP1, RASSF8, RCBTB2, RDH5, RFPL1, RGS2, RHCE, RHO, RNF39, RP2, RPL39L, RPS6KA4, RRAD, RUNX2, S100A8, SAMD4B, SCN8A, SCNN1A, SCTR, SELE, SEMG2, SERPINE1, SETD1A, SH3TC1, SHC2, SHCBP1L, SLC17A9, SLC28A3, SLC30A10, SLC39A4, SLC45A2, SLC5A1, SLC5A4, SLC6A14, SLC9A7, SLN, SLPI, SNED1, SP140, SPANXC, SPRR2B, SPRY4, SPTBN2, SRGAP2, SSH3, STARD8, STAT2, SUSD4, SYT12, TBX3, TFDP3, TFPI2, TGFB1I1, TGFBR1, TLX1, TM4SF20, TMEM132A, TMEM59L, TMEM74B, TMEM92, TMPRSS6, TNFRSF8, TNFSF10, TNFSF8, TNNI3, TNS1, TPPP, TRPC3, TRPV6, TTC21B, TUBB2B, UPB1, UTF1, VEGFD, VN1R1, VNN2, VPREB3, WDR7, WIF1, YBX2, ZBBX, ZBTB16, ZC3H12A, ZFP37, ZNF112, ZNF221, ZNF230, ZNF507, ZNF671, ZNF74, ZSCAN31, ZSCAN5A
Column: pcbi.1004571.s015.xls-Signatures-NOTCH_Nocth_pthw
Caption: by us from external sources. The gene lists for each module is provided in **S5 Table**  Signatures of module activity.(XLS)  Click here for additional data file

Genes (344): A4GALT, AARD, ABCA1, ABCC3, ACKR1, ACVR1B, ADAM12, ADAM19, ADAM2, ADAM28, ADAR, ADCY4, ADGRB1, ADGRG3, ADRB1, AGT, AIRE, AKR1B1, AKR1E2, AP1B1, AP1G2, AP2S1, APC2, ASH2L, ATP4B, ATP7B, AURKB, BCL7C, BIK, BPGM, BTG4, C16orf89, C8G, CASQ2, CCDC86, CCL2, CCR3, CCR8, CD44, CD48, CD5, CD74, CD79B, CD93, CD96, CDH5, CDO1, CEACAM1, CELF1, CFC1, CFHR1, CHRNA7, CHRNB2, CKAP4, CKMT2, CLDN6, CLDN8, CLEC16A, CLEC4D, CLEC4E, CLN3, CMBL, CMPK2, CNGA2, CNTN1, COL4A4, COL9A1, CORT, CPN1, CPS1, CRMP1, CSF2RB, CXCL1, CYBA, CYP2E1, CYP2S1, CYP4A22, CYTH1, DBP, DCC, DDX25, DDX46, DHCR24, DIO2, DNAJB13, DNAJC11, DNAJC4, DNASE1L3, DPF3, DPYSL4, DTNB, EDA, EFNB2, EIF2AK2, ENTPD2, ETV4, EYA2, F10, F2R, FAAH, FABP5, FBXO8, FGF18, FICD, FNTB, FOS, FOXK1, FOXN3, FPR2, FXYD3, FZD7, G0S2, GABRG2, GALNT11, GALNT6, GBP4, GDF15, GFAP, GHRH, GJD2, GLI1, GNMT, GPATCH2, GPX3, GRIN2C, GRIN2D, GRM8, GSTA4, HAND1, HDGFL1, HDHD5, HES3, HES5, HEY1, HLA-DMB, HLA-DRB1, HOXB5, HOXD10, HOXD3, HPS4, HS3ST1, HSD3B7, HTRA3, HYOU1, IFIH1, IGF2, IGFBP6, IL12B, IL12RB1, IL6, INHBB, INSM1, INSRR, IRF7, IRF9, IRX3, ISG15, ISLR, KCNA2, KCNA3, KCNA4, KCNC3, KCND1, KCND3, KCNJ9, KCNK4, KCNN1, KDELR2, KDM5A, KIFC1, KITLG, KLRC1, KLRD1, KRT27, KRT6B, KRT85, KRT86, KRTAP3-1, KRTAP8-1, LAMA1, LANCL2, LBP, LCAT, LCN2, LGALS3BP, LHB, LHX1, LRG1, LSR, LTA, LTB4R, MAK16, MAP3K2, MAPK7, MAPK8IP1, MAPKBP1, MAPRE2, MAST2, MAZ, MC1R, MEP1A, MET, MFAP2, MKLN1, MMP3, MRAP, MST1R, MTF1, MYO5B, MYOG, MYOM1, MYRF, NAGK, NBL1, NCOA2, NEO1, NEUROD2, NF1, NFATC2, NGEF, NGF, NLRX1, NMT2, NSMF, NT5DC2, NTSR1, OAS1, OCLN, OLFM1, OLR1, OXT, P2RY2, PCDH7, PCDHA10, PCP2, PDC, PDYN, PHOSPHO2, PIGN, PIM2, PKIB, PKLR, PLA2G10, PLA2G1B, PLA2G6, PLAC9, PLXNA1, PMF1, POLD2, POMC, POSTN, POU1F1, PPP1R1A, PPP1R3C, PPT1, PRH1, PRL, PTGS2, PTPN22, PTPRO, PXMP2, RAD9A, RAI2, RAMP3, RASD1, RASGRP2, RBPMS, REG1B, RETNLB, RNF112, RPAP3, RSPH1, RSPO1, SDC4, SDSL, SEMA5B, SEPTIN6, SERGEF, SERPINA3, SERPINF1, SETD6, SFN, SH2D2A, SINHCAF, SLC1A6, SLC67A1, SLC7A2, SLN, SNN, SPRR2B, ST3GAL2, ST6GALNAC6, ST8SIA3, STC1, STK11IP, STK36, STRN4, STS, SYNGR4, SYT11, SYT3, SYT8, SYT9, TAL2, TANC1, TBXA2R, TCF3, TCF7L2, TEF, TEN1, TFF3, TFR2, TGFB1I1, TGFBR1, TGFBR3, THBD, THRB, THYN1, TLR6, TNFRSF21, TNFRSF8, TNNI3, TPK1, TRAPPC5, TSHB, TSPAN5, TSPO2, TUSC2, UBR1, UBXN11, UGT8, USP18, UTF1, UTS2R, VAMP1, VAX2, VEGFA, VIM, VPREB1, VWA7, XCR1, YJU2B, ZFP92, ZNF358
Column: pcbi.1004571.s015.xls-Signatures-WNT_Wnt_pthw
Caption: by us from external sources. The gene lists for each module is provided in **S5 Table**  Signatures of module activity.(XLS)  Click here for additional data file

Genes (408): A2M, ABCC3, ABLIM1, ACKR3, ACTG2, ADD3, ADM, AGL, AGO2, AKAP12, ALAS1, ALG13, ANGEL2, ANGPTL4, ANK3, ANXA9, AOPEP, AOX1, APBB2, APOBEC3B, ARAP2, ARFGAP3, ARID5B, ARL3, ARL4A, ARMC9, ARMCX1, ARNT2, ASCL1, ASPH, ATF3, ATF7IP, ATXN1, BACE2, BAZ2B, BCL2, BCL3, BDH1, BDKRB2, BMERB1, BMP7, BRCC3, BRIP1, BST2, BTG3, CADM1, CADPS2, CALB2, CALCR, CAPN2, CARMIL1, CASP6, CASP7, CAV1, CBFA2T3, CBLB, CBR4, CCDC68, CCL2, CCL22, CCN1, CCN2, CCN5, CDKN2AIP, CEACAM6, CEBPD, CELSR2, CEMIP, CENPU, CHN1, CLDN1, CLK4, COL5A2, COL9A3, COTL1, CPE, CRISPLD2, CSGALNACT1, CSNK2A1, CSTA, CTNNAL1, CTSH, CXADR, CYBA, CYP1B1, CYP26B1, CYP27B1, DBNDD2, DCAF6, DDX60, DEPDC1, DERA, DLC1, DMXL2, DNAJC12, DRAM1, DRC9, DTL, DUSP4, DUSP5, DUSP6, E2F8, EDN1, EFHD1, EFNB2, EGF, EGFR, EGLN3, EGR3, EIF2S3, ELAPOR1, ELF5, ELK1, ELK3, ELL2, ELOVL2, ELOVL5, ENPP1, ENPP4, EPAS1, EPB41L2, EPS8, ERO1A, ETHE1, ETS2, ETV5, EXT1, EZH2, F2RL1, FADS3, FAM234B, FAM50A, FANCL, FERMT2, FGB, FGFR3, FGG, FHOD1, FNDC3B, FOS, FTO, GABBR2, GAL, GALC, GBP1, GBP2, GCLM, GCNT1, GFRA1, GJA1, GK, GK3, GLRX, GOLGA8A, GPATCH1, GPER1, GRAMD2B, GRB10, GRB2, GREB1, GTF2I, GULP1, H1-2, H2AC11, H2AC6, H2AC8, H2BC12L, H2BC5, H2BC9, H3C10, H4C8, HBEGF, HEBP1, HERC6, HIRA, HIVEP2, HK2, HOMER1, HRAS, HSPA2, HSPA4L, IAPP, ICAM1, ID1, ID2, IDO1, IFI27, IFI44, IFI44L, IFI6, IFIT3, IGF1R, IGF2BP2, IL15RA, IL1R1, IL4R, IMPA1, INHBA, INPP5F, IRF1, IRS1, ISG20, ITGA2, ITGA3, ITGB6, ITPRID2, JAK1, JUN, JUNB, KCNS3, KIF11, KIF5C, KLF4, KRIT1, KRT7, KRT81, KTN1, LHFPL2, LIF, LLGL2, LOXL2, LPAR6, LPIN1, LPP, LRP8, LTBP1, LTN1, MAFB, MALL, MAOA, MAP2K1, MAP2K4, MAP3K1, MAP3K5, MAPK3, MAPK8, MARF1, MATN2, MBNL2, MDK, METTL3, MEX3D, MFF, MGAT4A, MGLL, MICB, MMP1, MMP10, MOCOS, MPDZ, MPZL2, MSMB, MYB, NCAPG2, NDC1, NDUFA5, NET1, NFIL3, NFKB2, NME3, NMU, NPY1R, NREP, NRIP1, NT5C2, NUP205, OSR2, OVOL2, P2RY6, PAPSS2, PCDH9, PCMTD2, PCYOX1, PDCD4, PDE4B, PDLIM3, PDLIM7, PDZK1, PEG10, PGM3, PGR, PHF20, PHLDA1, PIGA, PIK3CA, PIK3R1, PLAC1, PLAGL1, PLCG1, PMAIP1, POLI, POT1, PRKACB, PRKCA, PRKCB, PRKD3, PRPF6, PRR15L, PRR7, PSMB10, PSMB9, PSPH, PTBP2, PTPRE, RAB27A, RAF1, RASA1, RASGRP1, RCAN1, RCN1, RFWD3, RGS16, RHOBTB3, RHOQ, RMC1, RND1, RNF19A, RNF43, RPP25, RPS6KA3, RUFY1, S100A8, S100A9, S100P, SAMD4A, SAT1, SATB2, SCCPDH, SDCBP, SEC23A, SEL1L3, SGCB, SGCG, SGK3, SGMS1, SGPP1, SH3GLB2, SHC1, SIGMAR1, SLC12A2, SLC1A1, SLC27A2, SLC27A3, SLC39A8, SLC4A7, SLC6A14, SLC7A11, SLC9A6, SLCO2A1, SMAD7, SMCO4, SNAPC1, SNX16, SNX7, SOCS2, SOD2, SOS1, SOWAHC, SOX3, SPAG1, SPTBN1, SPTLC2, SQOR, SRF, STAT1, STAT2, STAT3, STAT4, STAT5A, STAT5B, STAT6, STIL, SUSD6, SYCP2, TAF12, TAF1A, TAP1, TBC1D8, TBL1XR1, TCAF1, TCIM, TCN1, TFPI, TGFB2, TMEM106B, TMEM121, TMEM187, TMEM45A, TMPRSS3, TNFAIP8, TNFRSF11B, TNFRSF21, TNNT1, TNS3, TRIM24, TSC22D3, TSPAN5, TTC39A, TUBB2A, VAV3, WIPF1, WIPI1, WNT5A, XK, ZNF107, ZNF273, ZNF43, ZSCAN18
Column: pcbi.1004571.s015.xls-Signatures-EGFR_ERK_pthw
Caption: by us from external sources. The gene lists for each module is provided in **S5 Table**  Signatures of module activity.(XLS)  Click here for additional data file

Genes (374): ABCG1, ABTB2, ACKR3, ACSBG1, ADAM22, ADAMTS1, ADGRE3, ADRB2, AKAP12, ANGPTL4, ANK1, ANKLE2, ANKMY1, ANKMY2, AP1AR, ARHGAP12, ARID5B, ARK2N, ATF3, ATRNL1, AVPI1, BAG4, BCL6, BCOR, BDKRB2, BET1L, BHLHE40, BHMT, BIRC3, BMPR2, BRDT, BRME1, C14orf93, C1orf105, CA6, CAPRIN2, CASP5, CAV3, CAVIN2, CCDC51, CCDC82, CCDC93, CCN2, CD163, CD1E, CDK17, CDKN1B, CDKN2AIP, CDKN2B, CHRND, CHRNG, CHST11, CHST3, CHST7, CITED2, CKMT2, CLCF1, CLEC2B, COL16A1, COL4A1, CRYAB, CSF1R, CSNK1E, CST6, CXADR, CXCL1, CXCL2, CYP24A1, CYP26B1, CYP2E1, CYP2J2, CYTH1, DACT1, DDC, DLC1, DPY19L1, DUSP4, DUSP6, DYRK2, EDN1, EHF, EHHADH, EIF2AK3, ELK3, ELL2, ENTPD7, EPHA4, ETS2, EVI2A, EYA4, F2RL1, FAM13A, FAM234B, FANCF, FAT4, FBXL14, FBXL15, FCN3, FERMT2, FGB, FGF1, FGF6, FHL3, FLT4, FNBP1L, FNDC3B, FOXD1, FOXF2, FOXO4, FRAT2, FRMD4B, FRS3, FSTL3, FZR1, GADD45B, GATA3, GCH1, GIT2, GNAI1, GNE, GOLPH3L, GPR39, GPRC5C, H2AC17, HAPLN1, HCAR3, HILPDA, HLX, HRH1, HS3ST1, HS3ST2, HSD3B2, HSF2, HSPG2, HTR1D, HYAL1, ID1, ID2, ID3, IFIT1, IFIT2, IFIT3, IFT74, IGFBP1, IL11, IL19, IL33R, IL36G, IRF1, IRF5, IRS1, IRX5, ISL1, ITGA5, ITGB6, JADE2, JADE3, JAM2, JMJD1C, JMJD6, JUN, JUNB, KANK1, KCNN4, KDM6B, KHDC1, KIF18A, KIR2DS2, KITLG, KLF10, KLF4, KLF7, LARP6, LEMD3, LGR4, LIF, LIPG, LMCD1, LRP12, LTBP2, LYPD1, MAFB, MAP3K19, MAP3K4, MAPKBP1, MAS1, MATN1, MED18, MINPP1, MISP, MITF, MLXIP, MLYCD, MMD, MN1, MPPED2, MPZL2, MRM1, MRPS6, MRTFA, MTRF1, MUSK, MYBL1, MYBPC2, NCOR2, NDST1, NFATC4, NGF, NPAS1, NPEPPS, NR2F2, NRSN2, NTF3, NUDT18, NUDT6, NUFIP1, OR7A17, OSR2, OTUB2, OVOL2, PAIP2B, PAQR5, PCBP3, PDGFA, PDGFB, PDLIM4, PEX11B, PEX12, PFKFB3, PGBD5, PHLDB1, PIK3CD, PIK3R3, PKIA, PLA2G12A, PLEKHA1, PLEKHF1, PLXNA2, PMEPA1, PMP22, POLL, POLR1G, PPARD, PPP1R13L, PPP1R3D, PPP2R2B, PRG2, PRR15L, PRX, PSG2, PTCH1, PTGER4, PTX3, PVRIG, PXDC1, RAB11FIP2, RAB33A, RAB38, RAI2, RAPGEF2, RASGRF1, RASL10A, RBM47, RCOR1, RDH16, RGCC, RGL1, RGS11, RGS12, RGS2, RHOB, RIGI, RIMS2, RNASE4, RNF19B, RNF43, RPP25, RRAD, RUSC2, S100A3, SAP30, SAV1, SCGB1D2, SCHIP1, SEC14L2, SERTAD2, SGK1, SH3TC2, SHCBP1L, SKAP1, SKIL, SKP2, SLC17A3, SLC26A2, SLC30A1, SLC35A1, SLC5A3, SLC7A6, SLCO2A1, SMAD6, SMAD7, SMN1, SMOX, SMPD2, SMTN, SMURF1, SMURF2, SNAI1, SNAPC4, SOCS6, SPHK1, SPRY1, SPRY2, SPSB1, SSBP3, SSX3, STC1, STK38L, SYBU, TAGLN, TBC1D22B, TBC1D2B, TBPL1, TBX19, TBX3, TEK, TF, TFAP2A, TFEB, THBD, THPO, TLE3, TLR5, TM7SF3, TMC7, TMCC2, TMEM131L, TMEM268, TNFAIP8, TNS4, TP53BP1, TRIB1, TRO, TRPM4, TUBB4A, TUFT1, TULP4, UBL3, UGT8, UPK2, UTP25, VAV3, WNT11, WNT16, WNT3, WNT4, WNT7A, WNT8B, YIPF5, YJU2B, ZCCHC14, ZFP36L1, ZFP64, ZMYND8, ZNF184, ZNF292, ZNF395, ZNF512B, ZNF652, ZNF654, ZNF696, ZNF74, ZPBP, ZXDC
Column: pcbi.1004571.s015.xls-Signatures-TGFB1_TGFB_pthw
Caption: by us from external sources. The gene lists for each module is provided in **S5 Table**  Signatures of module activity.(XLS)  Click here for additional data file

Genes (415): ACSL1, ACSL4, ACSL6, ACSS1, ADARB1, ADNP, ADO, AFAP1L2, AHNAK, AIMP2, AKR1A1, AKR1B1, AKR7A2, AKR7L, ALDH9A1, ANXA4, AP2A1, AP2A2, AP2B1, AP2M1, APEH, APOL2, ARF6, ARHGAP1, ATXN2L, AXIN2, AXL, B4GALT3, BAG6, BCL2, BCL2L13, BCLAF1, BIRC3, BLTP3A, BMP7, BTF3L4, CAD, CALD1, CAMTA1, CAPG, CAPN1, CAPRIN1, CAPZB, CARF, CCL22, CCND1, CCND3, CCNE2, CCNL1, CD44, CDC20, CDC23, CDC25A, CDC25C, CDC5L, CDK4, CDK6, CDKN2A, CDKN2AIP, CDKN2C, CDON, CEBPB, CFL1, CHERP, CKAP5, CLTB, CMAS, CMPK1, CORO1B, CPT2, CRYAA, CTNNB1, CTTN, CXCL9, CYB5B, CYP51A1, DCTPP1, DDAH1, DDAH2, DDX10, DDX21, DDX24, DDX56, DHCR7, DHX38, DLL1, DNAJB6, DRG1, DSP, DTYMK, DUT, E2F1, E2F3, E2F5, ECD, EFHD2, EFNB1, EHD1, EIF4G1, EMP1, EPB41L2, EPHA2, EPS8L2, ERCC6L, ERLIN1, ERLIN2, ESYT2, FAH, FAM3C, FEN1, FIGN, FOXP1, FXR1, G3BP2, GAPVD1, GAS1, GDE1, GDI1, GEMIN5, GFPT1, GIGYF2, GNPDA1, GORASP2, GPI, GRB2, GRM7, GTF3C1, GTF3C3, GYG1, H1-1, H1-10, H1-2, H1-3, H1-4, H1-5, H2AC1, H2AC11, H2AC12, H2AC13, H2AC14, H2AC15, H2AC16, H2AC17, H2AC18, H2AC19, H2AC20, H2AC21, H2AC25, H2AC4, H2AC6, H2AC7, H2AC8, H2BC1, H2BC11, H2BC17, H2BC21, H2BC26, H2BC3, H3-3A, H3-3B, H3-4, H3C1, H3C10, H3C11, H3C12, H3C13, H3C14, H3C15, H3C2, H3C3, H3C4, H3C6, H3C7, H3C8, H4C1, H4C11, H4C12, H4C13, H4C14, H4C15, H4C16, H4C2, H4C3, H4C4, H4C5, H4C6, H4C8, H4C9, HDAC1, HDLBP, HIBADH, HMGA2, HNRNPUL1, HOXB8, HPRT1, HSD17B10, HSPA1A, HSPA1B, HUWE1, IGF2BP3, IK, IMMT, IMP3, IMPDH1, IRGQ, ITGA6, JAG1, KBTBD6, KIF11, KIF2A, KIF2C, KIF4A, KIF5B, KLB, KLC1, KMT2D, KPNA1, KTN1, LARP1, LDHA, LEF1, LLPH, LRRC40, LRRFIP1, MAGEA12, MAGEA2, MAGEA3, MAGEA6, MAGI1, MAP1B, MAP2K1, MAP3K7, MAP3K9, MAP4, MCM2, MCM3, MCM4, MCM5, MCM6, MCM7, MCMBP, MDM4, ME1, MET, METAP1, MKI67, MMS19, MOV10, MRE11, MRPS26, MST1, MTA2, MTAP, MTDH, MTMR9, MYB, MYC, MYCN, MYO1C, MYOF, NANOG, NASP, NCAPG, NCBP2, NDRG1, NELFCD, NNT, NOTCH1, NOTCH2, NSUN5, NT5C2, NT5E, NUCKS1, NUFIP2, NUP42, NUP62, NUP98, OGFOD1, PDGFRA, PEA15, PHF19, PKP2, PLCG1, PLIN3, PLPBP, PNPLA6, POFUT3, POGZ, POLD1, POLR2A, POP1, POU2F1, PPP1R10, PPP3R1, PPP6R3, PRIM1, PROSER1, PRPF40A, PTMS, PUM2, PUS7, PWP2, PYCR1, PYGB, QDPR, RAB3GAP2, RAE1, RALB, RBCK1, RBM12, RBM26, RCN1, RDH11, REEP3, RNF40, RPIA, RRAS, RRBP1, RRM2, RRP1B, RSU1, RTN4, S100A2, SAA1, SATB2, SENP1, SERPINB1, SETD3, SFN, SGPP1, SH3BGRL3, SIRT1, SLC1A5, SLC2A14, SLC2A3, SLC4A7, SLC6A16, SMARCA4, SMARCC1, SMARCC2, SNAP23, SNX12, SOCS4, SORT1, SOX2, SPI1, SPTAN1, SPTBN1, SRRM2, STAG2, STAM2, STAT1, STRAP, SUGT1, SUPT5H, SURF4, SYNE2, TATDN2, TBL3, TCOF1, TES, TFRC, TGM2, THAP12, THOC2, TIGAR, TJP2, TMEM109, TMOD2, TMOD3, TNFRSF6B, TNPO1, TNPO3, TNRC18, TOMM40, TP53, TPD52, TPM1, TPPP, TRAIP, TSN, TSPAN14, TTLL12, TXNIP, TXNRD1, TYMS, U2SURP, UBAP2, UBE2S, UBE3C, UBP1, UBQLN2, UBR4, UCK2, UHRF1, USP47, UTP14A, VCF1, VCL, VEGFA, VPS37B, VPS45, WASF2, WASHC5, WBP11, WNT1, XRCC1, XRN1, YIPF2, YY1, ZAP70, ZC3H4, ZFR, ZNF644, ZSWIM7
Column: pcbi.1004571.s015.xls-Signatures-miR34a_miRNA
Caption: by us from external sources. The gene lists for each module is provided in **S5 Table**  Signatures of module activity.(XLS)  Click here for additional data file

Genes (8): CTSB, CTSF, CTSO, LMO7, PIGK, PLAT, PLAU, UBE2L6
Column: pcbi.1004571.s015.xls-Signatures-AKT1_2_proteolysis
Caption: by us from external sources. The gene lists for each module is provided in **S5 Table**  Signatures of module activity.(XLS)  Click here for additional data file

Genes (35): CD24, CDC50B, CDH1, CDH11, CDH3, CDH4, CLDN7, CRB3, CXADR, DMKN, DSC2, DSP, EPCAM, EPPK1, F11R, GJB2, GJB3, MAL2, MARVELD2, MPZL2, MUC1, OCLN, PATJ, PCDH7, PKP3, PMEPA1, PPL, SCEL, SFN, SH3YL1, SHROOM3, SYTL1, TACSTD2, TSPAN1, TSPAN15
Column: pcbi.1004571.s015.xls-Signatures-ZEB1_EMTreg
Caption: by us from external sources. The gene lists for each module is provided in **S5 Table**  Signatures of module activity.(XLS)  Click here for additional data file

Genes (23): AKT1, AKT2, CASP9, CDC42, CDH1, CDH2, CDKN1A, CTNNB1, DKK1, EGFR, MAPK1, MMP2, NOTCH1, SMAD3, SNAI1, SNAI2, TGFB1, TP53, TP73, TWIST1, VIM, ZEB1, ZEB2
Column: pcbi.1004571.s002.docx-0-Genes; pcbi.1004571.s002.docx-1-Genes; pcbi.1004571.s002.docx-2-genes_model
Caption: link transcriptome data to the stable states of the model (described in detail in **S2 Text**)  Link between model solutions and transcriptomics data.(DOCX)  Click here for additional data file

Paper: PMC4631357
